Paper: PMC12076138
Gene lists read by software from the paper's tables and supplementary files (Rummagene). Names were converted to human gene symbols, whatever the organism studied; row order is not kept.

Column: RA-015-D5RA01795E.nxml-Table_3-Assignments
Genes (7): C6, AQP1, C2, C3, C5, C9, C7
